Paper: PMC7291787
Source: Rummagene, which extracts columns of genes from supplementary tables. Genes are given as human symbols even where the study used another organism, and not in the table's order.

Column: medscimonit-26-e921947.nxml--Gene_symbol
Caption: the tumor immune microenvironment. The 15 candidate proteins were significantly correlated with tumor purity (**Table 3**)  Five (ALOX5, CD44, FANCD2, NFE2L2, and SLC1A5) of 18 proteins showed a positive tendency with the pathological grade (p<0.001), and GOT1 showed a negative tendency with the pathological grade (p<0.001). Nine out of 18 proteins were highly expressed in astrocytoma (p<0.001), 3 out of 18 proteins were highly expressed in oligodendroglioma (p<0.001), and 6 out of 18 proteins were not correlated to the pathological types. Thirteen out of 18 proteins were associated with tumor purity (p<0.001). Expression conditions of the more extended OS group in 16 out of 18 proteins were the same as IDH1 and pR132H mutation group (p<0.001). Ten out of 18 proteins were significantly associated with the 1p/19q co-deletion (p<0.001)AKR1C1ALOX12BALOX15BALOX5CD44CISD1DPP4FANCD2FTLGOT1HSPB1HSPB5/CRYABNFE2L2PTGS2SAT1SLC1A5SQS/FDFT1TFRC
Genes (41): HMGCR ALOX12 CARS1 GPX4 ATP5MC3 HSPB1 SLC11A2 CD44 LPCAT3 ALOXE3 ACSF2 FANCD2 PTGS2 AKR1C1 FTL RPL8 GLS2 GOT1 CBS DPP4 MT1G ALOX15 FTH1 CHAC1 ALOX15B EMC2 SAT1 CS GCLC ACSL4 ALOX5 IREB2 ALOX12B CISD1 NCOA4 NFE2L2 SLC1A5 SLC7A11 TFRC GSS SLC3A2

Column: medscimonit-26-e921947.nxml--Unnamed_0
Genes (16): TFRC FTL GOT1 DPP4 SAT1 NFE2L2 CISD1 FANCD2 PTGS2 ALOX15B AKR1C1 SLC1A5 ALOX5 ALOX12B HSPB1 CD44
